Gene lists read by software from the paper's tables and supplementary files (Rummagene). Names were converted to human gene symbols, whatever the organism studied; row order is not kept.

Genes (6): CBS, CUBN, MMACHC, MMUT, MTHFR, MTR
Column: 41598_2023_Article_35472.nxml--Nearest_gene; 41598_2023_Article_35472.pdf-0-Nearest_gene
Caption: in MR analysis, these variants were in LD, so 5 SNPs were excluded (rs7422339, rs**1**)  The characteristics of the 8 SNPs associated with circulating serum homocysteine concentrationMTHFRMTRMUTDPEP1/ FANCACBSMMACHCGTPB10CUBN

Paper: PMC10239750
